Source: Rummagene, which extracts columns of genes from supplementary tables. Genes are given as human symbols even where the study used another organism, and not in the table's order.

Genes (7): A1CF, BAG4, CELF2, DNAJB11, HNRNPAB, KHSRP, SYNCRIP
Column: jvi.01879-24-s0001.pdf-0-Vector_1; jvi.01879-24-s0001.pdf-0-Vector_2

Paper: PMC11853063
